Paper: PMC11905504
Source: Rummagene, which extracts columns of genes from supplementary tables. Genes are given as human symbols even where the study used another organism, and not in the table's order.

Column: 12915_2025_2186_MOESM8_ESM.xlsx-Sheet1-Unnamed_6
Genes (948): C10orf120 ZPBP GJC1 GPBP1 DYNLT2 BCAS2 PRC1 RUVBL1 MYO6 CALM2 AURKA SNRNP200 EIF3E MRPS26 SYCP1 ADAM32 ALLC ASZ1 PIWIL1 SCAMP1 EP400 LSM4 SLC35F5 ZMYM6 IWS1 GTF2H5 KMT2E DDX42 FNDC11 DNAH17 DBI CIMAP1B PPIA TTLL5 KIF5B SNRPC ENKUR IK IFT74 U2SURP LASP1 MAP7 PSMG4 ZC3H13 COMMD3 ZNF106 UBXN8 PRM1 SF3B2 KHDRBS3 KPNA2 CIMIP7 AK9 BPTF SVBP EIF4H KIF18A TOMM20L SUZ12 TSKS MRPS31 FAIM2 POLR2K ARRDC5 SOD1 NME4 TEX12 SLF1 SNRPD3 SHCBP1L ATP5PF ACP1 SH3RF2 EGLN2 CIMIP2A SSNA1 TEX26 RNF181 VGLL3 TIMELESS TEX11 CACYBP GTPBP4 ISYNA1 CDC20 CRABP1 TMEM270 BOLA1 PRSS55 RBM44 DDX25 COX20 AACS DKC1 PDS5A DCUN1D4 RFC3 ADAMTS10 SEC11C CPD H2BC5 HABP4 ANKRD17 KIF20B UBE2Q1 SEC62 VPS28 TNP2 GLT8D1 CFDP1 ATP5MC2 ISOC1 TMEM50B CCDC171 PELO SPEF2 FBXL15 LRRCC1 SUPT16H FBXO43 MRPL51 GSG1 FMR1 RSPH1 H2AC20 LRRC51 MPHOSPH8 PKMYT1 TTF2 AREG SMC1B CDK5R1 HEBP1 BAZ2B RDX AKIP1 SYNE2 ERH AKAP1 CD2BP2 EFCAB9 SAMD4A CKAP2 PABPC1 ETAA1 TMEM147 CCDC39 PSPC1 SMIM7 ZNF326 DNAH6 ZBTB44 SAP25 BBLN FMC1 PSMA4 DHX29 CAPNS1 PWWP3A C14orf39 RPSA PDS5B RPL18A RBM25 MEIOC TAF1B ERICH6 CFAP210 RUNDC3A DRC11L USP16 SMCP FAM187B CDRT4 TTC12 GPI DIS3 RIBC2 USP24 PSMA7 COXFA4 RTCA BAG1 TRIP12 PDCL2 HECTD1 SMARCC1 SYCE1 BAZ1A DDOST CHD9 PDIA3 BPNT2 FAM8A1 TERB2 GABBR1 HSPA5 MLLT11 TRMT1L TSSK2 SMARCD1 SEC11A TPPP2 MEIOB DRC9 BRD9 NOLC1 PEX12 MRPL58 HPF1 OSBP2 MRPL33 SRRT MRPS18C CKS2 RHEB CKAP4 CAP1 PSMG1 SRRM1 SRI CCT7 CASP8AP2 MYCBP2 FYRD1 CHD3 ATXN2 RNF151 F2 TERF2IP RRBP1 CCT6A HDAC2 CCT6B NUDT14 RPL14 NCF4 DNAJB7 FNDC3A KATNA1 BCKDHB SNRPD1 PNISR SMARCA4 CST3 NDUFA6 DCUN1D1 DNAJC7 DPP7 PPP1R35 DYNC1H1 TEX46 PRSS37 IBTK CAMSAP1 CCDC18 PRMT5 KIZ CCIN PPIG HNRNPA2B1 RNPEP CLSPN JAG2 DNAI1 ZNHIT3 GARIN1A TGFB3 H2AZ2 RBX1 SPATA46 RSBN1 PRPF31 GML PSMC1 BLTP1 MED1 MRPL39 NAE1 TEKT1 SMC6 LYPD4 ZMYND15 RARS2 PRRC2C TERB1 ARMC12 TPX2 RBMS1 YY1 UTP6 ACTB GAPDH DNAJC24 TMEM134 MAPRE3 TEKTL1 SPAM1 CCT8 STAU1 KLF5 CALR3 MTRF1 SPMIP10 DDX5 TP53BP1 FNBP1L DCAF8 RNF121 STK31 TMEM31 UHRF1 NELFA DEK ISG20L2 MANF SMG1 ACRBP TDRD1 HAPSTR1 TUBA8 SMC1A AK6 LGALSL SET BTG3 PRPF8 PSMB7 POLD1 SPACA4 DESI1 SERGEF SLTM SPRING1 NICOL1 KDM5B NUTF2 TIMM10 SMC3 CCDC178 SPATA18 INTS12 DNMT1 CFAP58 TEX30 ENY2 HEMGN LYZL4 CCDC112 GKAP1 RRAGD DMXL2 HP1BP3 PAFAH1B3 ARID4B DYDC1 PSMD2 NCAPG WASHC3 C11orf65 BTG1 JMJD1C SNX6 UCHL1 PPP1R8 CCDC70 C4orf17 CDC34 DLK1 IFT88 PTP4A1 SPATA17 ABHD16A GALK2 PSMB10 RPL4 AKAP8L DMRT1 NOP14 KTN1 LSM14A ZNF280B TBATA CA2 DNAI4 TTLL7 HDGFL1 ACSL3 COG7 USP14 SNF8 PIGK LYLDT1 GARIN2 GRPEL2 SMC2 C13orf46 RANGAP1 DAZAP1 TOPAZ1 SMC4 DGKD LSM8 TDRD15 CHCHD10 H2BC18 DNAH12 AKIRIN1 PRDX1 ATP6V0B SLC39A13 HSPA14 SPMIP3 FERMT2 EIF1AX EIF1B PDCD11 PHOSPHO2 SMARCA5 NVL PPP2R5C FRG1 SQOR CCDC185 SCLT1 FANCI WWC2 HNRNPD LEO1 NME7 DORIP1 BAIAP2L1 ACTRT3 PCM1 TADA2A JARID2 DCAF7 HSDL2 SPATA6 ZNRD2 UBR5 DKKL1 RFC4 CYC1 HERPUD1 DDX39A ZNF292 CHCHD3 TSSK3 CEP83 COX6B1 MRPS34 LRRC7 USP7 IRGC NDUFB10 TALDO1 CCDC62 FBXO32 TTC3 TOMM7 SPATA22 KPNA6 CLEC3B TAF9 HAGH CNTRL SMIM14 H1-6 HORMAD1 CABS1 MYBL1 DDX24 CCDC148 KAT7 C5orf58 SMARCE1 RING1 MPC1 PFDN1 CARMIL1 SAP18 CEP44 MRPL20 BCAP29 TEKT5 ARHGAP29 SYCP3 TSPEAR HSPA2 RPS19 HMGN3 CLK4 UBE2H SNRNP27 DDX1 CFAP100 HDGFL2 MCM5 BNIP3 PRKCSH ELF2 MCM7 MRPL18 PPM1G NAA35 LMNB2 BCLAF1 SDF2L1 CAMLG ISCA2 CRLS1 C1orf185 DNPEP GCC1 FAM135A RPS23 GAPDHS PSME1 FHL1 NUCKS1 SPACA9 FBP1 TTLL10 APC CYLD THUMPD3 MRPS5 SARAF CSTL1 SCP2D1 DYNC2LI1 GTSF1L TEX264 TSPAN5 PSMA8 FBL QRICH2 UACA SSRP1 TMEM269 CSRNP3 HLTF KRTCAP2 GOLGA4 DENR NUP88 SAXO1 CORO2A IFT81 SRRM2 FHL5 YTHDC2 PHIP GPAA1 ATP2B1 CCAR1 UNC50 SPEM2 ODF2L TPRKB CIAO2B SSB ABHD16B TPR FUS LSM5 LCA5L SLX4 CDKN1C PHACTR1 GLUL BANF2 SBNO1 OOEP CARHSP1 NPHP1 SARNP CATSPERQ HIGD2A SPEM1 USP1 RPL10 C14orf119 TRIM17 PPP5C EPRS1 TUBGCP5 MAP1B SPCS3 RSRC2 DDX17 CATSPERH NDUFS4 REXO5 SRP19 KDM1A WBP2 RBBP6 YWHAB TULP2 HELLS CFAP97D1 CRELD2 VPS13A HSP90AB1 CAPZA3 MRPL28 LAMTOR4 AMN RNF216 ACAD8 KLHDC2 MAP2K6 SPMIP9 NT5M SON NOL7 DCDC2 CSRP3 NUDCD2 UBN1 SNX8 ARID2 IFT57 UBE2N EMC8 AASDHPPT PARK7 TEX101 CWC15 GALNT12 DSCC1 P3R3URF CDYL ARL3 LAMTOR5 CENPS EFHB TCF7L2 NDUFB5 MLLT10 ANKAR TEKTIP1 RAD18 LSM12 EXOSC8 CFAP276 UTF1 ASH1L ART3 DNAJB8 MRPS23 UGGT2 DCTN3 GTSF1 MOV10L1 PARP1 GALNT3 CFAP263 TMEM190 H1-2 WIPI2 OTUB2 ADAD1 DENND5A NDUFS2 MEX3D CCDC172 LYAR SCYL2 POLR2F PDCD10 SNRNP25 PTMA FAM216A CFAP45 UBAP2 CDKN1A DNAAF11 ZFR HNRNPM ALYREF CLGN WAPL BBOF1 ACBD7 ZNF75D SYNGR4 GLRX3 SSR3 HERC1 TRAPPC11 COQ9 HYPK LYRM7 UBE2S STK17A SKIC8 RPS19BP1 BUD23 TCP1 MRPL40 CSNK1G2 AKAP19 TMCO2 NDUFS6 RIF1 SMDT1 UFL1 CSTB DYNC2H1 NUDC LACTB METAP2 ARF4 TSSK4 KMT2B BOD1L1 IMP4 SPCS2 GFER LEPROTL1 SF3B1 ATP5MC3 EFHC1 CCDC197 PPP1R12A IFT43 ARID4A TEX9 PSIP1 ZMYM1 NEDD8 THBS4 UBE2J1 ATR AFAP1 TKTL1 MRPS21 TMEM53 PNN GAMT S100A2 ERP44 VAPA PIGO IQCF2 FANCL LKAAEAR1 STAG3 ANXA13 SLC2A3 RPS20 RAC3 GSPT1 DGAT2 DYDC2 C21orf91 RPLP0 SPACA3 CFAP95 PTPRK AFDN MMP9 ABHD14A IFT52 SGF29 TMEM210 EIF5B POLR2G SCAF11 IQCF5 NUF2 RUBCN CKS1B HMGB4 SEPTIN2 UQCR10 TFAM ARHGAP20 RPL10L EIF4G2 AFG1L HNRNPU RAC1 DRG1 SRP54 POLR3K SSMEM1 UBL5 ZFYVE9 TRIP13 PLEKHA5 ECPAS CNBP ATP10A LBR YTHDC1 FREY1 CSE1L RPL28 C20orf141 BAZ1B VPS35 CHCT1 ARRDC4 TSPAN6 ATAD1 PSME4 CIRSR HSP90B1 KRT10 PUF60 DDX46 ANKRD9 IL4I1 BMS1 COPS6 ASB17 C6orf163 SIVA1 THOC7 KGD4 XPO1 COA5 GOLIM4 HOATZ DNAAF4 REST GARIN5A PWWP2B ZDHHC4 REX1BD DRC11 LRRC9 ANKRD12 EMC9 NUB1 SPMAP1 TOP2B ACTL9 PSMD1 COX5A TUT7 ORMDL3 DICER1 MZT2B TEX38 CIMIP4 CREM CCDC167 NUFIP1 CCDC88C HTATSF1 TTC14 SUDS3 SPATA25 UQCRB ERGIC2 WDHD1 DPCD VCP CCDC152 HSP90AA1 MOSPD3 FUNDC2 SHPRH NDUFC2 C3orf62 KDM1B C11orf71 CFAP69 AXDND1 SPPL3 SIRT7 SERBP1 GARIN3 NCBP2 TNNC1 COX7B2 HNRNPA3 TRMT112 MRPL22 WDR5 REC8 DYNC1LI1 ARPC3 TMEM239 NSFL1C ACIN1 EHF CHID1 DNAJB11 CANX RNF7 TMEM97 PRSS21 ERP29 ZNF644 PIH1D2 GOLGB1 C6orf118 ADGB USP9X SDAD1 KARS1 CCDC28A DYNC1I2 SDF4 AKAP4 MND1 TOP2A PSTPIP2 BTBD1 PPME1 GPR161 TRIM36 UTP20 FMN1 TMEM247 KDM5A MIF ACTRT2 RBM46 EIF5 ATF7IP2 DRC1 USP8 RPS16 PHF3 MICOS10 DBF4 RBM3 HNRNPH3 CRIP2 OAZ3 STMN1 FTH1 CRISP3 RPAP3 SAXO4 SUN5 THRAP3 LMAN1 CFAP36 BACC1 ATP5IF1
